Paper: PMC7877913 (part 1 of 5)
Gene lists read by software from the paper's tables and supplementary files (Rummagene). Names were converted to human gene symbols, whatever the organism studied; row order is not kept.

Column: elife-59629-supp31.xlsx-CG_SO_lists-Gene_symbol_1158
Caption: and the 1333 transcripts present in at least one of the various CG_SSI2SD lists (**Supplementary file 31**)  Lists of genes (CG_SOf_2SD, CG_SOr2_2SD, CG_SOr3_2SD, CG_SSIf_2SD, CG_SSIr2_2SD, CG_SSIr3_2SD) whose parameters deviate from the mean values by >2 SD.Transcripts of OGs (oncogenes) and TSGs (tumor suppressor genes) of the cancer gene list of Vogelstein et al., 2013 are highlighted by brick red and blue backgrounds, respectively. Transcripts of CGC (Cancer Gene Census) genes (Sondka et al., 2018) that do not correspond to OGs or TSGs of the cancer gene list of Vogelstein et al., 2013 are highlighted by yellow background
Genes (789): MEN1 TCEA3 QSOX1 MDM2 MSN ARID2 CAPN7 SMAD2 AGAP6 NRAS PNCK PDS5A GPR108 PSEN2 HSD3B1 NCK2 SMARCD1 IDH3B SPOP SERPINA5 SLC35F3 ADGRG3 LRRC8A PPP6C GRPR AGBL3 CLSPN KRT15 GPSM2 HOXD10 RNF20 FAT1 STAG2 CRHR2 RGR RECQL4 PROM2 RIOK3 STC2 WAC OR2T4 TRDN HRAS ADRA1B CBLN4 GRM6 OR2A12 SMC1A ZNF92 CACNG5 DAGLB RBM45 SLC8A3 PNKP CCDC6 BPIFA1 ARHGAP11A CCND3 GLT6D1 DUSP16 GSDMB RBM25 FCN2 KCNC1 HS3ST3A1 OR9G1 BCO1 SASS6 SOX1 ANGPTL2 ANKRD34C CSNK2A1 TXLNA OR5AK2 TFAP2D PKD2 ZNF14 ZNF629 RBPJ H3-3A SLC47A1 DHX16 MTF2 HLA-B NT5C2 YTHDF3 AHCTF1 PCDHGB1 PALS1 FDXACB1 SERPINA4 TET2 PIK3CA OGT SIX6 RET MYD88 GJA3 RBBP5 EIF1AX TRIM50 FERRY3 SLC6A18 CCAR1 FAAP100 NBN ZNF844 PARN ITGA11 KCNJ11 NOTCH1 NAA15 SIN3A TGFBR2 SUFU TNFSF11 OR9A4 RIT1 MTMR2 SF3B1 FOXL2 TBX3 JAK2 FGD4 ZNF23 PBRM1 OR6C65 CDCA7L EIF2AK1 CCDC14 UBC MATR3 TMEM161B DMRT3 CDH1 SOWAHB EEF1D KCNG4 EXOC1 TRIM37 CRP MTNR1A RBM4 GGN JAK1 FZD2 ATM ZNF517 XRCC6 ACTA1 OR4X2 PCDHGA9 IFT57 TNFRSF11B CHEK1 DDO CUL3 TBP WDR18 OR11G2 SARDH KCNN2 ZRSR2 PLBD2 BIN2 STIP1 UPF3A GNPTAB LMAN1 BCL11A PKN2 PIK3R3 ETV1 IWS1 BPI FOXD4 ZNRF3 CACNB1 OR1C1 SCAF4 PMS1 SLITRK1 ZNF319 FOXP1 TSHR KRT82 OR1G1 MED12 EXT1 ATRX LRRC52 P2RY2 GPR26 MTG2 ERBB2 ERBB4 SLC5A2 CBX6 ALK ZNRF4 SAMSN1 AMIGO3 KPNA5 ACAP2 FGFR2 CREBBP BTNL3 EHD4 USP28 NOTCH2 KCTD3 LMX1B EGFR FOXG1 CNR1 NFIX TACR1 KDM5C RSRC2 RSPH14 RSL1D1 BRCA1 EHD1 MRGPRD ATF6 KRTAP5-4 ZNF136 ANKRD36C KCNQ1 CHD1L PIK3C2G CES5A KLF4 EDIL3 ZNF215 MORC4 NXN ACVR1B CDK8 RARA DIS3 SKOR2 VWC2L TRPV4 PACSIN2 TAS2R41 IDH2 NPEPPS PHACTR2 MSL2 FUT1 MAP2K4 MAX BDKRB2 RAD54B BDKRB1 MFAP3L BTN3A1 TAS2R60 SUPT16H PRSS38 GNAQ ASMTL DAXX CHRDL1 CASD1 IRS2 SMAD4 CDC73 ZNF711 SPMIP7 RAF1 ENPP4 KMT2C BMPR2 OTX1 WT1 SLCO4A1 VSIG1 KCNK1 EP300 KMO ZNF730 NFE2L1 PRAMEF2 CEP95 GJB4 STAT2 CCNE1 GAA USP43 PAXBP1 PCDHGA12 RIOK2 CCDC82 TJAP1 AKT1 ST3GAL1 SLC46A2 OFD1 USP9X NXPE1 USP7 CDK12 HID1 TRAFD1 ZNF292 OR1F1 NMUR2 PLCG1 SHQ1 CAPZA3 MLH1 CFHR3 OR10H1 RUNX1 DNHD1 HNRNPK NPIPB3 G3BP2 BTBD17 TUBD1 OR2A5 STAM2 ERBB3 ZFP36L2 BRD7 TCHP TAS2R38 SPATA17 KCNN4 OR8B12 ZNF418 BIRC3 MCM7 LRRFIP2 SEC14L4 NXF1 TRIM22 POT1 MIDEAS GABRD GATA2 AQP7 SOX2 ACVR2A MPL CD79B ATR OR2T34 ABHD17A COLQ ETV6 MYADM ACRBP CALB2 OR6M1 NCOR1 FEM1A FAM222B MTOR YLPM1 CFI OR2B11 SLC45A1 TRAF7 KEAP1 NF2 MESP2 HOXB3 AFP U2AF1 MICU3 PTCH1 PREPL RPS6KL1 RHO ST8SIA5 NF1 OR4D1 G2E3 PSPC1 BAP1 CYP39A1 CHEK2 MAPK13 PRAM1 FOXP2 ZC3H13 ZNF853 SERPINA6 NOVA1 FAS PTPN2 BIN1 B3GALT1 RAC1 PRR5 CTSG ZSCAN31 CDC23 ZNF491 MBOAT1 SMO HGF PRLHR KCNK3 MYCN RNF6 CEP135 RAD50 IRF2BPL MSH6 GIGYF2 PLK2 KLK15 DIRAS3 BRAF BCOR MANEA B2M LCOR TRIB2 ANKS3 KCNJ5 SLC26A6 LRRTM2 MMP13 SETD2 ZBTB18 ZNF354B FBXO7 KLHL23 OR5B2 SLC9A3 CCDC66 MOS KLHDC8A TAS2R1 TRIM48 TMEM214 TREML2 HCRTR1 DYRK1A IRGQ SLC18A3 NGFR TGIF2LX ITGBL1 PHF6 H3C2 NEUROD6 OR5AU1 SPTY2D1 HLA-A BCL6 GSDME USP8 MGAM SLC20A2 CFP USP45 RNF43 ATF7IP SLC12A7 ANKRD33 MLLT3 SUSD5 EPYC CNTN6 CNKSR3 TBR1 PAN3 FBXW7 CASP8 PNISR RNF19A HNRNPR CTNND1 SNX8 DNAJC11 ZNF276 DENND4C GFPT2 NSUN6 KRTAP27-1 MAPK1 SOX9 ARHGEF16 APC FBXL18 FGFR3 PIAS2 WNT9B LRRC14B OR4C3 SPRED1 CHST12 MAP9 DDX3X XPO1 EZH2 ENTPD2 CYLD PRF1 ABCG8 OR10P1 PRKCI PLEKHS1 SLC22A11 ARHGAP35 TCF12 SPNS3 PTPN11 ARID1A FBXO11 PTEN NDST1 XRN1 PIK3CB ALPL ZBTB26 PCDHA11 ZFP2 CYP4F11 LUZP1 PRB3 PGC ACKR3 GPR152 MMP14 GPR31 OR10H2 ESR1 NTNG2 S1PR5 HDX CDKN2A CYP27A1 CETP ZNF135 TBX10 CHRNG GP1BA ASXL2 DNMT3A PPP1R21 SYT7 FURIN TP53 RHOA KRI1 ZNF71 SSTR5 PRKAR1A ZNF750 ARID1B PUF60 SLC25A6 FAM227B NLRC3 ZMYND10 TROAP DDX17 HOXA11 TMEM130 METTL25 VPS53 NFE2L2 ATG14 LUC7L2 PRL IGSF21 TMTC3 CCR4 ENG POLG2 DHRS2 MARCHF7 CENPI ZNF503 CHUK TSGA10 SMARCD2 LIN54 EED AXL GTF2E1 AP1M1 CXXC1 PPP2R1A SLC7A10 SSX5 YAP1 ARID5A MAML2 OR10G8 NPIPB13 MCMDC2 CEP83 GNAS TRIM23 RSF1 PRKACG CPN2 CDC7 CDKN1B AMER1 DDX4 ING1 HYCC1 SLC24A3 ACTL9 SLC2A1 CCNJL FOXA1 NAA35 DHCR7 AP1B1 PCDHGA5 PDE6B TSC22D2 FOXI1 UGT2B17 CHRM4 OTX2 LHFPL3 BRIP1 RARS1 SMC5 CDKN1A PDS5B IL1RAPL1 SLC41A1 SLC34A2 SRSF2 ITPRIP MCM6 MROH5 CDCP2 EGR4 CIAO3 EME2 RPN2 FLT3 NPTX2 SPPL2C SLC1A7 UPF3B TSSK6 GNE ZNF813 SAG CRISPLD2 PCDHA9 NOTCH4 AXIN1 BARD1 KMT2D CHST4 TP73 PPM1D MDM4 SMAD3 STK11 SMARCA4 PCDHGA3 MRGPRX1 LRRD1 CTCF ZNF224 SLC22A14 CLCN7 SMARCB1 OR2Y1 YES1 RASA1 PGGHG TCF7L2 C5AR2 RAD21 VIPR1 STAT5B RBM46 TBX19 PTX4 VIPAS39 CMTR2 CTNNB1 KDM5A KANSL1 OR5M10 GNA11 MAP2K1 CPSF6 FUS HSPA2 KRAS REL CX3CR1 U2SURP RUNX2 ZNF441 TBXA2R TMEM266 KIF25 EHD3 OR10G7 CACNG2 TBL1XR1 SLC35F1 ERLEC1 TNRC6B TGFBR1 ENPP7 SLC16A3 OR2C1 LHFPL5 PRR23C MGA FGF3 PPP2R3B THBD TARS1 ADAM10 BARHL2 TAF1 PRR5-ARHGAP8 GP5 CHRNB2 SLC45A4 KRT85 HOXD3 GALNTL5 GJA8 NONO WDR20 SLC2A8 DICER1 SPATA20 MYC MSH2 MAN1A2 AURKA S1PR3 RBM10 PIK3R1 VHL IL12RB1 NDUFS1 RTN4RL1 TMEM79 KLHL7 BRCA2 OPRL1 RB1 ASXL1 IRF3 CYP4F2 U2AF2 SLC6A20 TBC1D24 OR2W3 OR2A2 FASTK SENP6 IDH1 DLL1 HAPLN4 CCR7 N4BP2L2 LUZP4 NRROS HNRNPA2B1 RNF111 HIC1 PRKAR1B CCDC116 NTRK2 TSC1 KLHL5 CDKAL1 ATP2B3 KDM6A KIT CRMP1 FH TNK1 SUZ12

Column: elife-59629-supp31.xlsx-CG_SO_lists-CG_SOf_2SD; elife-59629-supp5.xlsx-SO-CG_SOf_2SD; elife-59629-supp12.xlsx-CG_SOf_2SD-Gene_name_N100_CG_SOf_2SD_1060; elife-59629-supp30.xlsx-CG_SOf-CG_SSIf-CG_SOf_2SD
Genes (719): U2AF2 KRAS KLHL7 IRF3 KRT82 LUZP1 FAM222B EEF1D TRAF7 CHEK1 RIOK2 CEP83 PPP6C NPEPPS TBX19 ACVR2A SMARCB1 PSPC1 SMC5 STC2 SLC45A1 ERLEC1 OR10G7 SMAD3 LRRFIP2 TACR1 NT5C2 SLC2A1 DDX17 XRCC6 CREBBP OTX2 ZNF319 NSUN6 SMO DDO CASP8 LIN54 GNAS YES1 RBPJ SMARCD2 PBRM1 RBM4 ZNF135 TAS2R1 AURKA PIK3C2G GPR108 DUSP16 IDH3B RIOK3 NXF1 ARID5A CHRDL1 BRCA1 ZRSR2 ANGPTL2 GALNTL5 ZC3H13 ACKR3 ZNF23 PRKCI OR2T4 B2M SUZ12 B3GALT1 PRF1 DHCR7 HLA-A ERBB3 ING1 BIN2 CES5A MSN ARID1A GJA3 ACAP2 RGR MAP2K4 ZNF441 FBXO7 RBM10 EPYC OR4D1 NCOR1 LRRC52 NPTX2 MEN1 MAN1A2 EED FUS EGR4 TMEM79 ZNF750 EZH2 CFHR3 COLQ DHX16 UPF3B KLK15 FAM227B KRTAP5-4 ETV1 CRP CAPN7 NAA15 SENP6 TRIM23 TRDN ABCG8 RAF1 USP28 USP43 HRAS PREPL MYADM PSEN2 FOXD4 SSX5 HLA-B RAC1 USP9X HYCC1 CXXC1 ATRX NONO VHL LMX1B PLK2 KCNG4 RAD54B HOXD3 NRROS ETV6 LMAN1 PCDHGA12 OR10G8 ALK PRKACG RNF43 CDC23 ZNF491 SLC25A6 GP5 RBM46 DIS3 RNF111 FAS TROAP OR11G2 ZNF844 SOX2 OR2A12 CHRM4 CDK8 RNF19A ZNF813 CHEK2 TAS2R41 KRT15 BCO1 ADAM10 HAPLN4 NBN FH PNCK PRL MDM4 CCNE1 S1PR3 MGAM FOXA1 ZNF215 TBXA2R MAP2K1 FGFR3 GNA11 OR2B11 KANSL1 G2E3 BAP1 CTCF ARHGAP11A FOXL2 SPATA17 NOVA1 ATR BRD7 PAN3 ABHD17A SASS6 PRR5 ERBB2 TCF12 BRIP1 PRAMEF2 SMAD4 CCDC82 SUSD5 MBOAT1 TNRC6B ZFP2 CYP39A1 PRR5-ARHGAP8 H3-3A PNISR SUPT16H CRISPLD2 KMO BARHL2 LHFPL5 MAP9 EIF2AK1 NF2 SPRED1 STAG2 FOXI1 CBLN4 HNRNPR MCM6 ZSCAN31 MTG2 PTCH1 MARCHF7 IFT57 N4BP2L2 SOWAHB OR2T34 ZNRF4 ZNF503 PHF6 GIGYF2 TREML2 MMP14 SLC41A1 TSGA10 NRAS FOXG1 FGFR2 MORC4 KLF4 FBXO11 RECQL4 RPN2 CDKAL1 BRCA2 BTNL3 ARID2 IRS2 USP45 EIF1AX MAPK1 ZNF292 SLC16A3 AFP TRIM48 AXIN1 CTSG ACRBP POLG2 NGFR SEC14L4 GSDMB PDS5A ASMTL CDCA7L BTN3A1 ENPP4 PLBD2 PCDHGB1 TSC1 CDC7 HSD3B1 KCNC1 CLCN7 MCMDC2 MGA PMS1 FAAP100 POT1 CEP95 ZBTB26 OR2C1 GPSM2 U2SURP ATM PCDHGA3 CEP135 CALB2 ZNF354B TBR1 SKOR2 PIK3CB TARS1 CCAR1 CD79B FEM1A DMRT3 ARHGAP35 SPATA20 MDM2 CETP CHUK TCHP TNFRSF11B RARS1 BDKRB1 RNF6 XPO1 ZNF92 MTF2 ZNF136 HCRTR1 BIRC3 CDKN1A NTRK2 SPPL2C AP1M1 ITGBL1 CACNG2 DAXX CCR7 THBD HS3ST3A1 DNHD1 OR2A5 LRRC8A MYD88 PPP2R3B SPOP KCNK1 SLC6A20 KCNJ5 MANEA EHD3 MSL2 CENPI OGT PPM1D SLC35F1 CCND3 HSPA2 SLC9A3 USP7 SPMIP7 RUNX2 OR4C3 IDH2 OR1G1 TP73 PCDHA9 PIK3R1 PLEKHS1 HGF VWC2L PTEN EHD4 TJAP1 PCDHA11 OR10H2 OR6C65 KCNK3 CLSPN FUT1 DNMT3A MYC DNAJC11 KLHDC8A CDC73 CUL3 GNAQ ZNRF3 MLH1 ANKRD33 ITGA11 PDS5B CPN2 KRT85 AGBL3 SAG GSDME STAT5B ZNF629 EGFR ESR1 KDM6A GJB4 SLC1A7 KMT2C ARID1B AP1B1 PALS1 PRKAR1B ENTPD2 BMPR2 TCEA3 CX3CR1 OR1F1 RSF1 TBP SHQ1 NFE2L1 MMP13 AXL SLC47A1 MAPK13 BCOR H3C2 PLCG1 SMARCD1 NAA35 AHCTF1 XRN1 RBM45 RHOA RASA1 KIT CFI STIP1 ZNF517 PTPN11 TRIM37 CNTN6 MESP2 LHFPL3 TXLNA OR1C1 IL1RAPL1 SYT7 MPL GABRD MSH6 IWS1 DYRK1A PHACTR2 OTX1 TMEM161B ZNF711 MLLT3 CCNJL UBC PGC CDH1 AKT1 LUC7L2 SMARCA4 PAXBP1 GJA8 BDKRB2 CYP27A1 TRIM22 WT1 TMEM266 TAF1 CHST12 ACVR1B RSL1D1 KDM5C PACSIN2 GPR152 ENG PIK3R3 NMUR2 GP1BA GFPT2 SLC6A18 PPP2R1A GPR26 KEAP1 AMIGO3 SUFU ANKRD36C OR9G1 SLCO4A1 DAGLB ADRA1B RARA RB1 C5AR2 WAC SNX8 SETD2 SERPINA5 SLC22A11 FOXP2 FGF3 CCDC66 KMT2D ERBB4 OR5AK2 VIPAS39 APC ITPRIP TMEM130 KDM5A SLC2A8 IDH1 EXOC1 ZNF71 NOTCH4 JAK2 SCAF4 SLC20A2 DDX4 DICER1 KRI1 EP300 ANKRD34C TSHR TNFSF11 BTBD17 NOTCH1 TP53 BPI G3BP2 PNKP CACNB1 TUBD1 IRF2BPL LCOR CCR4 GNE FOXP1 RUNX1 CCDC6 NOTCH2 OR10H1 VIPR1 PKD2 KLHL23 BARD1 OR4X2 TBX3 CCDC14 NPIPB13 SSTR5 ZMYND10 ZNF14 PRSS38 ACTA1 ATF7IP HDX PARN JAK1 LUZP4 KLHL5 GRM6 CPSF6 PPP1R21 FERRY3 CYLD REL CFP NFE2L2 SRSF2 UGT2B17 EME2 FLT3 SPTY2D1 MIDEAS ZBTB18 MTNR1A FZD2 OFD1 ST3GAL1 MATR3 RBBP5 NDUFS1 TGIF2LX PRLHR PKN2 METTL25 TBX10 CHD1L FCN2 HOXD10 RPS6KL1 SMAD2 AGAP6 GATA2 TRPV4 NF1 ZNF853 EDIL3 GTF2E1 SLC34A2 HOXA11 KPNA5 NFIX SOX1 KCNQ1 ZNF224 USP8 EXT1 PCDHGA9 CTNND1 OR6M1 ZNF276 MED12 TET2 ZNF418 FGD4 TRIM50 CMTR2 CNR1 OR8B12 IRGQ RNF20 SMC1A BIN1 CSNK2A1 IL12RB1 TAS2R60 GPR31 KCNN2 RTN4RL1 IGSF21 OR2A2 KIF25 SLC26A6 TBC1D24 BCL6 SERPINA4 U2AF1 HNRNPK PIK3CA SLC5A2 SLC18A3 CDK12 MCM7 TGFBR2 NXN MTMR2 NEUROD6 CBX6 PRKAR1A MSH2 CIAO3 SAMSN1 PRB3 TMTC3 YTHDF3 AQP7 DDX3X UPF3A CTNNB1 CDKN1B MAX MFAP3L DENND4C TRIB2 TCF7L2 GRPR RAD21 TSSK6 KCTD3 NCK2 SOX9 CDKN2A GAA TGFBR1 YAP1 SLC46A2 HOXB3 MRGPRX1 RET AMER1 CASD1 NTNG2 STAM2 ATF6 FAT1 ASXL1 RSRC2 ZNF730 KCNN4 CCDC116 MYCN STAT2 HNRNPA2B1 NXPE1 SPNS3 RBM25 BRAF BPIFA1 KCNJ11 SIN3A RIT1 SLC7A10 STK11 SF3B1 WDR20 TRAFD1 SLC45A4 PTPN2 FDXACB1 OR2W3 YLPM1 MICU3 VPS53 ASXL2 PIAS2 RSPH14 MTOR ATG14 OR9A4 GNPTAB ZFP36L2 LRRTM2 CAPZA3 TBL1XR1 LRRD1 CDCP2 ANKS3 SLC12A7 OPRL1 FBXW7 RAD50

Column: elife-59629-supp31.xlsx-CG_SO_lists-CG_SOr2_2SD; elife-59629-supp5.xlsx-SO-CG_SO2r_2SD; elife-59629-supp30.xlsx-CG_SOr2-CG_SSIr2-CG_SOr2_2SD
Genes (527): HOXD3 NF1 ABHD17A GP1BA RAD50 SLC6A18 ANKRD33 ARID5A SLC35F1 DLL1 OR1C1 LIN54 CCNJL AMIGO3 TMEM266 CCR7 WAC KCNJ5 ATG14 NCOR1 TNRC6B BIRC3 PTCH1 KCNN4 SYT7 RAC1 EZH2 GABRD SLCO4A1 CDK8 MSN MESP2 OR8B12 LRRC52 CLCN7 NLRC3 TSC22D2 B2M OR2A2 ARHGAP35 EXT1 OR5B2 SLC6A20 OR2Y1 MYADM KMT2C KCNK1 HID1 CTNNB1 DYRK1A KCNG4 ASXL1 PRR5 ZNF135 SIN3A OR2A12 IRGQ RBM10 GFPT2 OR2T34 EEF1D HNRNPR OR11G2 PRKAR1B OR6C65 CCDC82 CHRNG CHUK RBM4 IL12RB1 PRR5-ARHGAP8 ZNF853 CEP83 TBX10 MSH6 HCRTR1 OR4C3 LMAN1 PRLHR PRF1 KRT15 ZNF319 PUF60 SSTR5 OTX2 ZBTB26 SLC26A6 KDM6A SLC2A8 TMEM79 RIT1 OR10H2 UBC OR1G1 CBLN4 FUS SMAD4 ZNF629 SLC24A3 SLC25A6 TCF12 MANEA IDH2 CHRM4 PPP1R21 FBXO7 LUZP1 CREBBP NMUR2 CNKSR3 BDKRB2 USP45 BIN1 RTN4RL1 CDC73 FOXP2 TP53 KLHDC8A MED12 KCNJ11 AKT1 SF3B1 LHFPL5 OR5AU1 LHFPL3 SLC34A2 YES1 BRAF TGFBR1 ZNF92 MAML2 ZNF224 UPF3B STC2 OR1F1 TMEM130 TBP LCOR TAS2R1 CDCA7L RBBP5 MAPK13 MYCN CDKN2A TCF7L2 TRIM22 MBOAT1 GNAS PCDHA11 NFE2L1 SRSF2 TBXA2R CHST12 RBM46 ARHGEF16 OR10H1 SLC35F3 WT1 OTX1 ALPL PGC DMRT3 KRAS KRT85 CRP RB1 SPATA17 IRF3 TBX19 PRSS38 OR2B11 ASXL2 CRISPLD2 NGFR GATA2 LUC7L2 EGFR KRTAP5-4 OR9A4 SLC5A2 SENP6 NAA15 LRRTM2 FAM227B TBR1 NOVA1 FOXG1 HSD3B1 C5AR2 FAAP100 MAX RASA1 PLBD2 NCK2 ZNF503 BTN3A1 OR2T4 WNT9B SLC12A7 OR4D1 RNF6 SNX8 PROM2 NXN HRAS MORC4 ZNF276 ENG IDH1 EHD4 OR4X2 ZNRF3 FLT3 SLC45A1 LRRC14B BRD7 SERPINA4 PPP2R1A SPATA20 CHST4 TSGA10 SLC22A11 PCDHGB1 YLPM1 RNF43 HOXB3 PBRM1 SEC14L4 SLC18A3 CETP NTNG2 GPR152 PACSIN2 SUZ12 ANKS3 MCM7 DHCR7 PCDHGA3 ACVR2A HYCC1 AQP7 MSL2 TGFBR2 NSUN6 SLITRK1 MAN1A2 IFT57 TSC1 ARID1B SPOP ZNRF4 USP43 EP300 NPIPB13 TRDN WDR18 STAG2 RPN2 RGR CES5A RAD21 OR5AK2 JAK2 APC GJA3 PCDHGA9 CDH1 CCDC14 TBL1XR1 ACAP2 ZNF517 BCOR PTPN11 GJB4 HS3ST3A1 KCNN2 KEAP1 SPMIP7 OR10G8 SMARCB1 RHOA ANGPTL2 ACKR3 ZC3H13 MFAP3L PIK3CA SOX9 ERBB2 ITPRIP PKD2 GNPTAB FAM222B EGR4 GPR31 AXIN1 PTEN FCN2 SERPINA5 GAA COLQ SLC46A2 OR2A5 ERBB3 ZNF14 RSPH14 ZNF71 CDC7 FGD4 KMT2D LMX1B KANSL1 MDM2 CYLD IRF2BPL RPS6KL1 PRKACG CCND3 PSEN2 AP1M1 PCDHA9 CHEK2 FOXD4 BIN2 MAP2K1 TRIB2 EHD3 THBD PRAMEF2 SMAD2 FUT1 BARHL2 GRM6 ITGA11 CASP8 SPNS3 USP28 MEN1 PTPN2 OR2C1 OPRL1 NRROS TNK1 VSIG1 VIPR1 FBXW7 ZSCAN31 CDCP2 KCNK3 CACNB1 PPM1D PCDHGA12 OR10G7 GPR26 TREML2 SIX6 TBC1D24 CDKN1A HLA-B SLC20A2 MLH1 NEUROD6 RAD54B ZNF750 S1PR3 CRHR2 RUNX2 KRT82 SLC45A4 TMEM214 BMPR2 FAT1 MTMR2 PNISR YAP1 PIK3R1 MROH5 PPP6C SOX1 ZNF813 FAS KIT SLC9A3 ZNF730 SLC7A10 GPR108 BCO1 IWS1 HLA-A AMER1 MOS ENPP7 TSSK6 NRAS AP1B1 TGIF2LX CTNND1 ATM PRKCI OR5M10 PRL NOTCH1 CPN2 KLHL23 KCNC1 IGSF21 CCR4 SLC47A1 CCDC66 MGA GSDMB PNCK HAPLN4 PDE6B MTNR1A H3-3A LRRC8A DAGLB CEP95 CYP4F11 TFAP2D AGBL3 ATRX HOXA11 FEM1A NPTX2 TRPV4 CTCF EIF1AX GSDME CEP135 U2AF1 CYP4F2 STK11 TACR1 ADGRG3 FOXL2 FGFR3 B3GALT1 MRGPRX1 FURIN SLC1A7 SPPL2C CFI BPIFA1 MCMDC2 EHD1 BPI GLT6D1 GRPR SMC5 CRMP1 HSPA2 ZRSR2 DUSP16 PIK3R3 BTBD17 SMARCD2 MTG2 EIF2AK1 ENTPD2 GP5 RBPJ KRTAP27-1 STAT2 NPEPPS ING1 EME2 ZBTB18 TET2 NF2 VHL CAPZA3 CIAO3 ZNF292 CDKN1B SLC8A3 CACNG2 NFE2L2 ARID2 ARID1A MYD88 QSOX1 SARDH MSH2 ASMTL LRRD1 OR2W3 FZD2 YTHDF3 CALB2 P2RY2 HOXD10 TRIM50 OR6M1 MMP14 KCNQ1 SLC2A1 MAP2K4 GIGYF2 MATR3 ADRA1B GJA8 CX3CR1 LUZP4 BAP1 SPRED1 PHF6 MLLT3 SETD2 CBX6 FOXI1 CSNK2A1 PRB3 CYP27A1 PTX4 TNFRSF11B ABCG8 PPP2R3B SLC41A1 FH CCDC116 SKOR2 ACTA1 SLC16A3 UPF3A PNKP DHRS2

Column: elife-59629-supp31.xlsx-CG_SO_lists-CG_SOr3_2SD; elife-59629-supp5.xlsx-SO-CG_SOr3_2SD; elife-59629-supp30.xlsx-CG_SOr3-CG_SSIr2-CG_SOr3_2SD
Genes (501): OR2T34 NF1 CEP135 FH TP53 SERPINA5 PIK3CA PROM2 CSNK2A1 PRR5-ARHGAP8 CCR4 RPN2 PCDHGA9 PRR23C GFPT2 RBM10 LUC7L2 MGA SLC2A1 ACVR2A TBX10 B2M MAPK13 ENTPD2 TET2 FAM227B SUZ12 NFE2L2 SPOP KDM6A LCOR FZD2 EHD1 LRRC8A TRIM22 CLCN7 MTNR1A KCNN2 PBRM1 MED12 LHFPL5 SLC9A3 ARID1B PTPN11 TBC1D24 KCNJ5 MAP2K4 CCND3 OR2A12 CDCP2 KCNJ11 SLC47A1 IL12RB1 ENPP7 UPF3A PCDHA9 SERPINA6 SLC7A10 CDKN2A KRT85 MYD88 OR2W3 CYP27A1 FGFR3 KCNN4 STK11 RHO SMAD2 TBR1 EIF1AX ZBTB26 ASXL2 OR5AU1 LMAN1 SLC6A18 RBM4 SIX6 FOXD4 FAAP100 ZNF517 NF2 COLQ CYP4F2 ST3GAL1 SIN3A CIAO3 SF3B1 NEUROD6 CYLD CTCF CBLN4 HLA-B S1PR3 ALPL AQP7 ATM SLC18A3 EME2 ARID2 KEAP1 NGFR BRAF HOXD3 PCDHGA3 RNF6 LMX1B NPTX2 IWS1 TNK1 HID1 BDKRB2 PHF6 SRSF2 ZNF92 SNX8 MORC4 SOX9 CCR7 CTNND1 NOVA1 MSH6 S1PR5 BIRC3 PTPN2 OR5AK2 FAM222B PRAM1 DHCR7 GGN ANGPTL2 GPR26 USP43 TAS2R1 TGIF2LX DUSP16 FBXW7 RIT1 BCL11A EXT1 NPIPB3 TMEM214 IFT57 SPATA17 TBXA2R BCO1 CACNG2 PPP1R21 IRF3 OR4C3 ACKR3 PCDHGA5 OR4D1 CRISPLD2 TSSK6 ZNF730 RBM46 OR1G1 PCDHGB1 BMPR2 SLC20A2 LRRC14B QSOX1 ABCG8 GSDMB SLC46A2 SLC22A14 ZNF503 NRAS ERBB2 GJA8 TRPV4 TRIM50 ZNF750 ASXL1 BARHL2 SETD2 TAS2R38 CCDC116 GIGYF2 SLC24A3 PLBD2 CDH1 RBPJ SSTR5 U2AF1 ITGA11 ACTA1 SMC5 NCK2 HCRTR1 TFAP2D RTN4RL1 DLL1 RAD50 MLLT3 PCDHGA12 AGBL3 GABRD OR6C65 OR8B12 PPP2R3B PTX4 HS3ST3A1 RAD21 MAX USP28 GSDME OR1F1 EHD4 ZRSR2 HAPLN4 CPN2 MTMR2 KCNQ1 CRP OPRL1 ATRX GRPR PUF60 CTNNB1 PPP6C OR10H1 MOS CHRM4 GRM6 CCDC66 NRROS BTN3A1 PGGHG MCMDC2 CALB2 AMER1 SMARCD1 CEP83 KRTAP5-4 FUS MYCN IGSF21 CDKN1B SYT7 ENG KCNC1 VIPR1 SENP6 NLRC3 IDH1 ATG14 MRGPRD KRT82 EEF1D MESP2 OR10P1 OTX1 OR2B11 FOXP2 SLC6A20 HOXA11 PCDHA11 LRRTM2 TBL1XR1 MLH1 IDH2 DAGLB ARID1A SLC16A3 PRKACG SLC12A7 PIK3R3 APC ACTL9 NAA15 CDC73 USP45 NOTCH1 KLHL23 B3GALT1 RSPH14 ZNF14 MAN1A2 CHRNB2 HRAS FAS OR10G7 SPRED1 YLPM1 NXN OR10G8 OR2Y1 AMIGO3 MFAP3L GP1BA GPR31 CHUK TGFBR2 EIF2AK1 AKT1 CDC7 MATR3 ZNF292 MEN1 WDR18 UBC GJA3 ACAP2 SLC26A6 SLC45A1 PIK3R1 ARHGEF16 RAD54B FOXL2 CHEK2 PTCH1 ZNF813 SLC45A4 ZNF319 PPM1D MTG2 IRGQ ANKS3 OR11G2 JAK2 TMEM266 TMEM79 VSIG1 RGR ASMTL CREBBP SARDH SLC5A2 OR5B2 PRKAR1B PRF1 PTEN BCOR GNAS EGR4 HLA-A OR2A5 MAP2K1 STC2 OR10H2 OR4X2 CHRNG SLC1A7 VHL ARHGAP35 RNF111 BPIFA1 TRIB2 AP1M1 KCNG4 EGFR H3-3A HSD3B1 MYADM GAA YTHDF3 RHOA HSPA2 PNISR FUT1 PRSS38 GPR108 BRD7 PDE6B BAP1 OR1C1 GJB4 SLC34A2 CHST12 CETP MRGPRX1 RBBP5 BIN1 KLHDC8A KMT2D CHST4 EZH2 OR6M1 TCF7L2 SLC35F3 SEC14L4 SLC8A3 SOX1 ADRA1B DMRT3 CDCA7L THBD CCDC82 TSC1 PNCK AXIN1 HOXB3 TBP TRDN CRHR2 CNKSR3 PRAMEF2 CCNJL MSH2 NCOR1 ZC3H13 FASTK FEM1A SLCO4A1 SMARCD2 ZNF276 NMUR2 FCN2 CDKN1A NDST1 SLC41A1 TCF12 FOXI1 HNRNPR BPI KCNK3 SPPL2C CACNG5 ZNF135 CX3CR1 SLITRK1 MSN CDK12 PRB3 RPS6KL1 FAT1 MMP14 PRLHR ZNRF4 SLC22A11 KRAS CDK8 RB1 HIC1 ST8SIA5 HOXD10 ADGRG3 KRT15 SLC25A6 ZNF629 TACR1 TSC22D2 CFI LHFPL3 TREML2 OR2C1 OR2A2 EHD3 FBXL18 FOXG1 PNKP TGFBR1 CACNB1 C5AR2 SMARCB1 NTNG2 CEP95 CRMP1 TBX19 UPF3B KMT2C AP1B1 PRR5 CBX6 ITPRIP BTBD17 IRF2BPL P2RY2 EP300 GP5 CASP8 SPATA20 SMAD4 ZNRF3 NPIPB13 ING1 PSEN2 ATP2B3 SKOR2 ZNF71 NSUN6 PACSIN2 CYP4F11 ZSCAN31 PGC STAG2 DIRAS3 WT1 LUZP4 ABHD17A RNF43 SLC2A8 TMEM130 MSL2 YAP1 RUNX2 LIN54 RASA1 LRRD1 RAC1

Column: elife-59629-supp31.xlsx-CG_SSI_lists-Gene_symbol_1333
Genes (919): SLFN12 GPR31 AKAP7 PCDHGA12 FCHO2 OR8B12 HS3ST3A1 DNHD1 TAF1B TRIM48 ZNF71 PACSIN2 IWS1 HOXD3 FAS STAM2 FAM181A SUSD5 IGSF21 ZC3H18 PRKAR1B FOXP2 TCHP OR7C1 SLC1A7 DNAJC2 G3BP2 SLC3A2 VIPR1 USP45 CDK8 RBM6 KDM5A FXR1 KANSL1 SLC5A2 OR2T34 GALNTL5 QKI PIGB CHD1L U2AF1 ZSCAN2 ITGA11 RBM25 EGR4 ZNF813 ERBB4 CCT3 PDS5B PRF1 RBM10 LMX1B PGGHG SPATA17 PGC ETV6 LCOR SARDH ERRFI1 LHFPL3 GPR152 TMPO TMEM161B DIRAS3 GJA3 EHD3 ENG SLC7A10 GP5 ABHD17A PRR23C CFI KRTAP5-4 OR2C1 NLRC3 ATP2B3 TP53 ERBB2 SMAD3 RNF111 ATRX PAX6 MXRA8 NF1 ARID2 RSL1D1 DYRK1A TNK1 OR6C65 SLC23A2 IL2RG CCDC73 TRPV4 ANKRD33 SLC22A4 HRAS CRHR2 OGT NRROS CNKSR3 VIPAS39 MSL2 TTLL10 CERK ZNF92 FOXL2 KLHL7 ZMYM3 ATP11B RTN4RL1 CTSG WDR47 PRR5 OR10G7 RBM46 SLC8A3 PHF2 G2E3 AGAP6 OR5AK2 PLEKHA6 TXLNA MSH6 CCDC66 BRCA2 C5AR1 DLAT LRRC8A TRIM50 XYLT2 MRE11 DIS3 PNCK PREPL ARID1B SMARCA4 CDC7 ENPP7 KEAP1 SAG P2RY2 RAD54B OXSM ZNF354B NRAS HOMEZ H3-3A ASXL1 TMEM266 AGT MDM4 INTS6L TJAP1 WDR18 MIDEAS FASTKD4 ADNP MEN1 ESR1 KLF3 NCK2 GPSM2 NPIPB13 CTNND1 SPATA20 CACNG5 LUZP4 SBNO1 ANTXR2 B2M DMRT3 TRAM1L1 ZNF880 AGBL3 WT1 GPR108 HELLS KMO MTG2 ZNRF4 TTK APC GJB4 RUFY2 TBR1 AAAS PHACTR2 PSEN2 CASP8 N4BP2L2 KLK15 IRF2BPL CCND2 CHRM4 AURKA TFAP2D PRKCI GSDME ACVR2A SLC6A18 THBD GRPR OR52N5 ST8SIA5 XPOT KCNJ11 HOXB3 KCNK1 DDX27 OR10G8 BARHL2 MED12 MROH5 MDM2 MSI1 ATR KLHDC8A UPF3A KRTAP27-1 SERPINB10 MTMR2 ING1 HTR1F BABAM2 SLC12A7 ZNF503 TBP CCDC82 GPR26 FGFR2 RHOA MRGPRX1 SLC24A3 AP2A2 CBX6 EIF1AX SH3BP2 ACBD3 CPSF6 CDC14A NBN KLHL42 AQP7 KRT82 EHD4 LHFPL5 MAPK1 IFT57 KMT2C GNAS CLCN7 PDCD1 ADD3 ANXA10 MMP14 ERBB3 ZDHHC8 ZC3H13 ERLEC1 SLC25A6 WRAP53 NCOR1 QSOX1 MICU3 WNT16 RUNX1 MTNR1A NELFE OR2B11 CRMP1 ATM TCERG1 HNF1A SLC20A2 SPMIP7 CCDC178 NOTCH1 ADRA1B RASA1 KDM6A NEUROD6 HNRNPR ROCK2 CYP4F11 OR6C75 EIF2AK1 SOX9 BRAF BDKRB2 SLITRK6 MYC FUS ATAD2 FAM222B KIT NF2 RB1 FEM1A BRD7 EXT1 SMC5 DDX17 MAML2 TROAP ALK ZNF34 HSD3B1 SKOR2 LARP4B ZNF750 TSHR ZNF649 DDO ARID1A LUM MCMDC2 PPP6C CBLN4 PMS1 STAT5B RAD21 FBXW7 SLC35F3 VSIG1 PRR5-ARHGAP8 DYNC1LI1 POT1 CRISPLD2 HLA-A NAA35 FXR2 RPN2 FETUB SERPINA6 BMPR2 PRMT3 MAP2K4 CPEB2 RTKN2 ZNF319 DAZAP1 KIAA1586 MBD6 MYADM SLC71A1 C14orf39 OPRL1 OR2Y1 DYNC1I2 FGFR3 CFHR3 XPO1 SEC14L4 PLCG1 ZRSR2 PBRM1 CLCN3 LRRTM2 MSH3 PDE6B ZNF711 CEP95 OR2J2 METTL25 OR10R2 ESRP1 FAM227B S1PR5 SAFB2 MVK ZFP2 ICA1 PRL OR4C3 OR1F1 TAS2R38 SLC14A1 SUFU RUNX2 RNF6 OPTN TBC1D24 KCNC1 TBC1D10C B3GALT1 PCDHA9 SLC16A3 GJA8 PCDHGA5 PSPC1 CFAP47 ZNF844 CCR4 IDH1 DNAJC11 EED EP300 DRD2 ASMTL BCL9L TTLL8 TM9SF3 NXN CETP HLA-B EME2 DAGLB OR10Z1 TSC22D2 KRT85 TRIM23 KLHL23 IRGQ LMAN1 TBXA2R DHCR7 PIK3CB GAA ARHGAP11A SLAIN1 HOXD12 SHQ1 FBXO11 ATP6V1B1 FAR2 SERPINA5 SLC22A11 SSX5 KBTBD4 SLCO4A1 SPPL2C HIC1 TCF12 GP1BA FOXD4 CDH1 KCNK3 ZNF517 FH RECQL4 PNKP NONO RPL22 SLC16A12 SLC17A2 SLC45A1 RHO NFE2L2 GNE SPTY2D1 NMUR2 ACVR1B CDKAL1 FUT1 CDCA7L SLC27A3 GABRD PIK3R1 CYP4F2 KCNQ1 ACTL9 ARID5A USP8 BTN3A1 RBM45 NTRK2 EHD1 FAAP100 VHL RAF1 TMTC3 ACRBP SLC46A2 OR2W3 BCORL1 HNRNPK PLEKHS1 HAPLN3 ST3GAL1 BPI OR4D9 USP43 RARA H3C2 PLK2 GATA2 BCL6 EEF1D SLC9A3 U2AF2 APPL1 PIGT ACKR3 SLC22A14 RMDN2 DDX3X SETD2 OR9A4 MPL BPIFA1 OTX1 CCR7 JAK1 SLC47A1 SLC26A6 NDUFS1 CCND3 OR6M1 CHST12 KRAS HMGXB4 HOXD10 SIN3A TMEM214 GNA11 FASTK BTBD17 EXOC1 PIK3R3 OLAH POLE SIX6 U2SURP CPN2 YLPM1 MFRP CHST4 MMP13 ZNF135 UPF3B BCOR CRP TEAD2 TRAF7 ZNF563 PPM1D CXXC1 PTEN PRRT2 IL12RB1 PCDHGA9 TMEM130 ZBTB26 SMARCD2 RBPJ RSPH14 KCNJ5 ATG14 RTCB LRRC14B BIN1 PRSS38 MAP7D1 GRB14 ZNF292 NMT2 SF3B1 AFP CEP135 HAPLN4 KRT15 OR7C2 ANO10 TRIM22 SMC1A TBX3 ZNF14 GDF6 VWC2L CHUK YES1 PPP2R5D PHTF1 RBBP5 CDKN1A LRRC52 ZNF207 PLBD2 SMARCB1 SLC22A9 FLT3 CHRNB2 CACNB1 ALX4 SOX2 OR5B2 CYP27A1 PCDHA11 SLC19A3 GLT6D1 AMIGO3 TGIF1 ZBTB18 PRKACG USP28 CYLD OR10H1 HSPA2 DLL1 RCOR3 ARHGEF16 RET MLLT3 PPP2R1A SYT7 ZNF365 KMT2D SPOP MAX ARFGAP3 OR2A12 PNISR PRLHR MYD88 TNPO1 STC2 PUS7 CALB2 PROM2 SNX8 FOXA1 SLC18A3 NIPBL IRS2 TEX11 CDKN2A NAA15 SMAP1 KDM5C CTLA4 RNF43 TUBD1 NXPE1 TAF1 DAXX TAS2R1 PRAM1 TP73 TACR1 NPEPPS XRN1 CDCP2 DNA2 CNTN6 COBLL1 AXIN2 BARD1 BIRC3 EZH2 SPRED1 EXOSC9 GRM6 BRCA1 BCL11A ZFP37 KPNA5 RBM4 CEP290 ANKS3 PRAMEF2 CACNG2 STAT2 AMER1 NOTCH4 MGA AKT1 SUZ12 EGFR SLC34A2 MTOR SMC6 NPIPB3 PIK3CA TREML2 SLC41A1 WNT9B CENPC CSNK2A1 PCDHGB1 LRRD1 PHACTR4 MESP2 FAT1 CHRNG DNMT3A KAT8 NOVA1 AIM2 KCNN4 CHEK2 RIOK2 CDC23 CD79B KLHL5 MSH2 MANEA MLH1 ANKRD36C CDH26 SPATA31G1 ACTA1 CX3CR1 CDC73 OR4X2 CREBBP PTCH1 OR5AU1 ARHGAP35 IDH2 SLC16A1 PUF60 KCTD3 MATR3 IRF3 MFAP3L CD93 SERPINA4 TET2 OTX2 GUF1 TGIF2LX MCHR2 MIS18BP1 UBQLN2 CTCF ANGPTL2 SMAD2 ENPP4 CHST11 NTNG2 DENND4C RGR ITPRIP NSUN6 RINT1 CCDC116 ZNF629 YAP1 PTX4 OR1G1 PDS5A STAMBPL1 OR2A5 STAU2 UBR5 AP1B1 CRTC1 NT5C2 FCN2 OR1C1 IDH3B RPS6KL1 ZNF224 DOCK3 TBX19 SMAD4 AP1M1 CD79A RAC1 NOTCH2 PTPN2 FGF3 ZNF233 HOXA11 CEBPA SASS6 WAC HNRNPL DMRTB1 OR10P1 KANSL1L ETV1 TGFBR1 SLC45A4 CUL3 ABCG8 SMO ASTE1 SLC6A20 CCNE1 JPH4 RSF1 RNF103 RAB11FIP5 THOC2 C5AR2 PIAS2 PPIG TSSK6 NGFR RBM27 MARCHF7 TMEM79 HCRTR1 ADGRG3 SLC35F5 FOXI1 SLC2A1 SLC2A8 EPB41L5 CDKN1B CYP39A1 CLOCK GTF2E1 KNOP1 SCAF4 BRIP1 SPNS3 LUC7L2 BCO1 HNRNPA2B1 FOXG1 YTHDF3 FBXO7 TRDN OR2T4 LIN54 SRSF2 SOWAHB ALPL TSC1 BAIAP2L1 LARP7 CCNJL FBXL18 OR10H2 FZD2 STAG2 CIAO3 DHX16 TRIB2 CEP83 GSDMB ELOA PPP2R3B TBL1XR1 PIK3C2G PKN2 PHF6 POLM MAN1A2 SLITRK1 RAD50 ZFP36L2 BICRA RFX5 TGFBR2 RIT1 ASXL2 POTEM HMMR BIRC2 HPS6 KLF4 SCLT1 OR5M10 MAP2K1 COIL MAPK13 ZNF730 ACTL6B CHEK1 STK11 AASDH SOX1 CDK12 OR4D1 MTF2 FURIN ENTPD2 GNAQ BAP1 ZNF276 MOS FUBP3 NUB1 MSN CTNNB1 DICER1 CKAP2 NFE2L1 AXIN1 CCDC28A NPTX2 SEC63 PTPN11 TBX10 REL KCNN2 CCDC181 OFD1 UBC SENP6 DUSP16 HID1 SSTR5 CES5A CCDC7 PARN RNF26 ASIC5 TRAFD1 OR11G2 GFPT2 TCF7L2 MYCN JAK2 ITGBL1 GIGYF2 KCNG4 NDST1 TAS2R41 OR2A2 PRB3 S1PR3 DHRS2 PCDHGA3 POLG2

Column: elife-59629-supp31.xlsx-CG_SSI_lists-CG_SSIf_2SD; elife-59629-supp5.xlsx-SSI-CG_SSIf_2SD; elife-59629-supp30.xlsx-CG_SOf-CG_SSIf-CG_SSIf_2SD
Genes (833): TGIF1 QKI MAPK1 AGAP6 C5AR2 OXSM NAA35 PTEN SLC18A3 ARID1A NMT2 BTN3A1 LCOR CYP39A1 ZNF750 FGF3 ITPRIP UBC ZNF276 NF1 BCOR GNA11 FAS PRAM1 NSUN6 CTSG RFX5 GRPR POLE CDKN2A DDO EHD4 TSHR KCNG4 CBLN4 XYLT2 MTG2 MBD6 MCHR2 BPIFA1 POLG2 RPS6KL1 TAF1 NXN N4BP2L2 SLC25A6 SPOP UPF3B LHFPL3 OTX2 PSEN2 DYRK1A AXIN1 PUS7 TAF1B PRRT2 RBM4 EME2 EIF1AX AP1M1 MATR3 RET MAX KMT2D INTS6L PSPC1 PIK3R3 FCHO2 AMIGO3 CRISPLD2 KNOP1 TBX19 HELLS SENP6 DMRT3 OR2A2 OR2C1 OR10H1 CLOCK SOX2 OLAH GPSM2 RBM27 ARFGAP3 CSNK2A1 KIAA1586 GSDME ACKR3 ZNF649 PHTF1 KLK15 CD79A GRB14 MSN AKAP7 KANSL1 TBXA2R RCOR3 HNRNPL GAA KRAS OR11G2 ST3GAL1 PLEKHA6 BIRC2 HOMEZ FAAP100 IRS2 RNF43 TRDN CHEK2 OR2T34 CDKN1A AMER1 ACBD3 SSTR5 KDM5C PMS1 ACVR2A ATP6V1B1 KCNC1 XRN1 KLHL5 IDH3B SLC16A1 LRRC14B MTOR ESR1 TEX11 CYLD CCNJL GRM6 SSX5 KBTBD4 NRAS BRCA1 RAF1 OR10P1 OR10H2 SMARCB1 PPP2R1A KMT2C USP45 PRF1 NCOR1 SLCO4A1 LRRC52 C14orf39 SPATA17 SLC23A2 SERPINA4 CPEB2 SEC63 SLC14A1 DAZAP1 LARP4B SPRED1 RAC1 PACSIN2 RGR ATG14 WT1 TROAP SCAF4 RHOA CYP27A1 YTHDF3 HNRNPR THBD CTNNB1 RSPH14 SMAD4 MOS CCDC181 CTCF HID1 YLPM1 B2M ERLEC1 CTLA4 BAIAP2L1 SLAIN1 GFPT2 SPTY2D1 CHD1L TJAP1 BABAM2 CCND2 CCR7 MLLT3 KCNN2 WNT16 BAP1 ZNF730 CALB2 PHF2 MLH1 SLC6A18 EHD3 ERRFI1 ZNF711 BRIP1 MFRP CLCN3 VIPR1 DYNC1I2 TRIM23 TMEM130 PRKCI TRAM1L1 TGFBR2 CACNB1 CYP4F11 KLHDC8A SMARCA4 MAPK13 NDUFS1 ZFP37 CCNE1 OR6C65 DIS3 TCERG1 NBN U2AF2 JAK1 CEP290 DNAJC2 HSPA2 CX3CR1 CEP95 MAN1A2 DENND4C STAG2 PIGT GPR108 FOXG1 PTPN11 VWC2L GTF2E1 CEP83 CDK8 SMC6 PRR5 GIGYF2 SMC5 TEAD2 TCHP SPPL2C RPN2 NTNG2 EXOC1 NONO SMAD3 MIDEAS RPL22 SYT7 PREPL PRKAR1B COIL RUNX2 SLC17A2 PRAMEF2 DHCR7 GJB4 NMUR2 MMP13 GNAS OR2A12 REL FCN2 LMAN1 SLC34A2 LUC7L2 TBX3 PTCH1 NPEPPS RBBP5 WRAP53 CACNG2 TACR1 CHEK1 SAG ZC3H18 LRRD1 AASDH MYC CDH1 SLC7A10 ASTE1 ATP11B KRT82 SLFN12 ARID1B GJA8 DMRTB1 KCTD3 PPP2R5D AFP KMO PIK3CA RIOK2 JPH4 NF2 CCDC82 OR2B11 BIN1 CDCA7L KANSL1L SMC1A CCDC7 PRR5-ARHGAP8 CDK12 RBM45 PNISR TMTC3 OPTN PTPN2 BIRC3 CCND3 ZBTB18 FOXL2 FAM222B WAC ESRP1 CETP HOXA11 KEAP1 GPR31 BMPR2 AKT1 ZNF34 ZBTB26 BARHL2 ETV1 TBR1 PPIG ASMTL CDC14A MIS18BP1 NEUROD6 DOCK3 KLF4 GALNTL5 IGSF21 ACTL6B POT1 HSD3B1 PIK3R1 CIAO3 ZNF292 IFT57 RBM6 OR2Y1 EGFR KRTAP5-4 SLC26A6 CEBPA UBR5 MYCN ZNF354B EED ZFP36L2 TAS2R41 PDCD1 LARP7 DNMT3A ITGA11 BDKRB2 ZNF563 SLC35F5 SF3B1 SMO SMARCD2 TBC1D10C ZC3H13 GPR152 TCF12 RAD54B MYADM TRAFD1 STAT2 RBM46 RBM10 NUB1 MPL PCDHGA12 SLC2A1 ARID2 MSH6 MSL2 KLF3 SERPINA5 TRPV4 RINT1 CPSF6 KDM5A CFHR3 ZNF14 TET2 SLC16A3 ASIC5 OGT CENPC PRKACG PCDHGA3 HLA-A OR2A5 KCNJ5 ETV6 AAAS SLC5A2 SLC35F3 NFE2L2 SLITRK6 FASTKD4 LRRTM2 SLC41A1 HOXD3 PLCG1 ATR MTF2 EGR4 SMAD2 POTEM FOXD4 U2AF1 SRSF2 BARD1 USP43 MAP7D1 TXLNA MXRA8 PNKP KPNA5 BCL9L SLC9A3 CKAP2 RSF1 PIK3C2G MGA MVK ZNF629 RNF103 HRAS BPI H3-3A CEP135 WDR47 SASS6 AXIN2 SNX8 ZNF365 SEC14L4 BRD7 SERPINB10 SLC46A2 MDM4 ASXL2 ALK NOTCH4 MICU3 SLC3A2 SIN3A DLAT ARHGEF16 OR9A4 ADNP OR10G8 ING1 PPP6C NT5C2 AP1B1 ZNF319 SMAP1 ZDHHC8 VIPAS39 ANO10 MARCHF7 XPOT RTKN2 LHFPL5 ARHGAP11A KIT CCDC178 COBLL1 TREML2 PCDHGB1 XPO1 U2SURP SHQ1 CHUK SLC16A12 SLC20A2 SCLT1 ERBB2 APC CCDC73 FUS TM9SF3 CDCP2 SLC22A9 AGBL3 NIPBL NOVA1 PDS5A G2E3 PRB3 USP28 CCDC28A SOX9 USP8 PIGB FGFR3 MEN1 MESP2 NGFR NPTX2 SLC71A1 RUNX1 ATAD2 PAX6 BRCA2 OR1C1 KLHL42 OR5AK2 ACTA1 KCNQ1 ROCK2 CES5A OR4D1 SLC12A7 DYNC1LI1 DDX3X HNRNPA2B1 UBQLN2 DNAJC11 METTL25 ZNF813 PHACTR4 NCK2 RAD21 ZNF517 SUZ12 ADD3 KDM6A GABRD CHST12 NPIPB13 IRF3 SLC1A7 NOTCH2 ZNF880 DNA2 PKN2 OFD1 IRGQ SAFB2 FAT1 SLC6A20 RMDN2 MCMDC2 ENTPD2 SLC47A1 SLC45A4 OTX1 ANKS3 IWS1 IRF2BPL DUSP16 MYD88 RIT1 MMP14 CNTN6 RASA1 CDC7 RARA ZNF233 PGC ARHGAP35 TGFBR1 TRIM50 CD79B DDX17 STAM2 TNPO1 RNF111 KCNK3 OR6C75 CERK TSC1 TMEM161B EXT1 FOXA1 OR7C1 ZNF135 ABCG8 ZNF92 KCNK1 OR10Z1 SLC45A1 OR8B12 SPATA31G1 RUFY2 GJA3 PRSS38 HNF1A AIM2 HMMR HPS6 KAT8 ABHD17A MSH3 SKOR2 CD93 JAK2 DHX16 IL2RG AP2A2 RBPJ CFAP47 IL12RB1 DNHD1 DDX27 FZD2 RTN4RL1 FLT3 EZH2 GP5 HNRNPK TRIB2 FH PRLHR FGFR2 ATRX TBC1D24 PIK3CB BCORL1 CRP CRTC1 PARN OR4X2 ACVR1B PCDHA9 CCDC66 ANGPTL2 GP1BA H3C2 PIAS2 STAT5B ITGBL1 ZNF207 FEM1A OR2J2 PHF6 CTNND1 RBM25 OR6M1 TMPO CDC23 CCR4 ATM KLHL23 TP73 SLC27A3 EP300 HTR1F ENG ADRA1B PPP2R3B MTNR1A PPM1D RNF6 TBL1XR1 FAR2 TP53 TTK POLM NRROS CFI UPF3A OR1G1 EXOSC9 SLC2A8 SUFU ALX4 LUM LMX1B EPB41L5 NFE2L1 ZNF844 TRIM22 TMEM79 AGT LRRC8A SOWAHB KRT15 ERBB4 STAU2 OR52N5 RAD50 NOTCH1 VHL IDH2 TCF7L2 NAA15 SH3BP2 HAPLN4 DAXX ENPP4 APPL1 HCRTR1 HOXD12 MANEA PLBD2 NTRK2 NXPE1 OR10G7 AQP7 KLHL7 MRE11 B3GALT1 EEF1D BTBD17 MRGPRX1 RTCB CBX6 FBXO11 RECQL4 FXR2 GPR26 ANXA10 HOXD10 TUBD1 HOXB3 TBP TBX10 TSSK6 PBRM1 CDC73 PCDHA11 ICA1 CHRM4 NELFE TMEM266 STK11 FUT1 KCNJ11 STAMBPL1 RSL1D1 ZMYM3 YES1 FOXP2 CXXC1 RAB11FIP5 TGIF2LX PHACTR2 SOX1 YAP1 GNE KCNN4 DAGLB ANKRD36C FUBP3 OR4C3 CCDC116 CREBBP HS3ST3A1 CLCN7 BRAF SBNO1 OR7C2 TRIM48 FAM227B ARID5A HMGXB4 TRAF7 FBXW7 GNAQ TTLL10 MAP2K1 CDKN1B SLC22A11 PRMT3 OR1F1 ZNRF4 HLA-B PLK2 EIF2AK1 LUZP4 FOXI1 ELOA ZNF503 STC2 OPRL1 BICRA G3BP2 GSDMB FETUB CCT3 ZRSR2 PNCK FXR1 CUL3 KRT85 MSH2 ZFP2 DICER1 SLC22A4 MFAP3L PDS5B ERBB3 GUF1 ANTXR2 THOC2 PLEKHS1 IDH1 SUSD5 CASP8 GATA2 MTMR2 MED12 SETD2 RB1 AURKA CDKAL1 MAP2K4 BCL6 CDH26 SPMIP7 ASXL1 ACRBP MDM2 S1PR3
